Paper: PMC9894422
Source: Rummagene, which extracts columns of genes from supplementary tables. Genes are given as human symbols even where the study used another organism, and not in the table's order.

Column: pone.0277305.s003.xlsx-S2_Table-S2_Table_Log2_value_of_fold_change_in_RFP_intensity_spheroid_lines_17_5746_and_5653_or_cell_number_TM31
Caption: the bottom of the round well. Twenty-one drugs were screened, using three concentrations (see **S2 Table**)  Log2 value of fold change in RFP intensity (spheroid lines 17, 5746 and 5653) or cell number (TM31).Drug sensitivity data expressed in log2 fold change in the different cell lines. A value <0 denotes that less cells are present compared to day 0.(XLSX)  Click here for additional data file
Genes (14): ATM, ATR, AXL, BCL2, BRD4, CHEK1, EZH2, HDAC9, IGF1R, KDR, MAPK8, MET, NEDD8, PTPN11
